Paper: PMC7272220
Source: Rummagene, which extracts columns of genes from supplementary tables. Genes are given as human symbols even where the study used another organism, and not in the table's order.

Column: 41375_2019_Article_684.nxml--Gene
Caption: We next utilized single-cell gene expression using Fluidigm C**1**  Single-cell gene expression profiling identifies that CD93+-selected single cells have a stem cell signatureINK4DKLF4LMO2MAFBMCM2MCM3MCM4MCM7MCM9MDM2MEIS1MPLNFE2NOTCH1NOTCH2NUMBORC2p210PBX1PREP1PU1RUNX1SCA1SCLSPI1STILTIE1TLE3TP53TWY1VEGFAVWFXRCC3
Genes (31): ADAM17 BCR BMI1 CBX2 CCND2 CCND3 CD93 CDK6 CDKN2B CDKN2C CEBPA CITED2 CSF1R CSF2RA CXCR4 EGR1 ENG FBXW7 FLI1 FLT1 FLT3 GATA1 GATA2 GFI1 HLF HOXA5 HOXA6 HOXA9 HOXB4 IKZF1 IL3RA

Column: 41375_2019_Article_684.nxml--Gene_1
Genes (29): ATXN1 CDKN2D KLF4 LMO2 MAFB MCM2 MCM3 MCM4 MCM7 MCM9 MDM2 MEIS1 MPL NFE2 NOTCH1 NOTCH2 NUMB ORC2 PBX1 PKNOX1 RUNX1 SPI1 STIL TIE1 TLE3 TP53 VEGFA VWF XRCC3
